Source: Rummagene, which extracts columns of genes from supplementary tables. Genes are given as human symbols even where the study used another organism, and not in the table's order.

Genes (56): ALK, AXL, BLK, BMP2K, CHEK2, CSF1R, CSNK2A1, CSNK2A2, DAPK1, DAPK3, EGFR, EIF2AK2, EPHA1, EPHB6, FGR, FLT3, GAK, GRK4, HCK, HIPK1, HIPK3, INSR, IRAK1, IRAK3, KIT, LCK, LTK, MAP2K5, MAP3K19, MAP3K9, MAPK8, MERTK, PDGFRB, PIP4K2B, PIP5K1A, PIP5K1C, PTK6, RET, RIOK1, RIOK2, RIOK3, SBK1, SLK, SRC, SRMS, SRPK1, SRPK3, STK10, STK16, STK33, SYK, TGFBR2, TNK1, TNK2, ULK3, ZAP70
Column: oncotarget-05-908.nxml--Kinome_Scan_Symbol
Caption: Kd(nM)ABL1-nonphos.ABL1-phos.ALKAXLBIKEBLKBRKCHEK2CSF1RCSNK2A1CSNK2A2DAPK1DAPK3EGFREPHA1EPHB6FGRFLT3FLT3-autoinhib.GAKGRK4HCKHIPK1HIPK3INSRIRAK1IRAK3JAK1(JH1-cat.)JAK2(JH1-cat.)JAK3(JH1-cat.)JNK1KITLCKLOKLTKMA P4K2MEK5MERTKMLK1PDGFRBPIP5K1APIP5K1CPIP5K2BPRKRRETRIOK1RIOK2RIOK3SBK1SLKSRCSRMSSRPK1SRPK3STK16STK33SYKTAK1TGFBR2TNK1TNK2TYK2(JH1-cat.)ULK3VEGF R2YESYSK4ZAP70

Paper: PMC4011593
